Paper: PMC9873981 (part 10 of 20)
Gene lists read by software from the paper's tables and supplementary files (Rummagene). Names were converted to human gene symbols, whatever the organism studied; row order is not kept.

Column: mmc6.xlsx-BrM112-gene
Genes (1742): AADACL2, AARS1, ABCC8, ABCF1, ABHD15, ABHD17A, ABHD3, ABHD8, ABI3, ACER1, ACOT1, ACOT2, ACOT9, ACOX1, ACTB, ACTL9, ACTR10, ACYP1, ADAM10, ADAMTSL4, ADAP2, ADAT3, ADCY8, ADCYAP1R1, ADD3, ADGRE5, ADI1, ADK, AFF4, AGBL2, AGO1, AGO3, AGO4, AHCY, AKAP5, AKR1A1, ALDH6A1, ALDH7A1, ALG1L2, ALLC, AMD1, AMHR2, AMMECR1L, AMN1, AMT, AMY1A, AMY1B, AMY1C, AMY2A, AMY2B, ANAPC16, ANAPC7, ANGPTL4, ANKK1, ANKLE1, ANKRD12, ANKRD13A, ANKRD13B, ANKRD24, ANKRD61, ANKRD9, ANO8, ANP32E, ANXA2R, ANXA9, AP1M1, AP1M2, AP2S1, AP3D1, AP3M1, AP3S2, AP4S1, AP5S1, APH1A, APOO, AQP1, ARF4, ARF6, ARHGAP11B, ARHGAP27, ARHGAP30, ARHGAP35, ARHGEF18, ARID1A, ARID4A, ARID4B, ARID5B, ARIH2, ARL11, ARL17A, ARL17B, ARMC12, ARMC7, ARMH2, ARNT, ARPC3, ARPP19, ARRDC5, ASB16, ASCC1, ASH1L, ASH2L, ASIP, ASL, ASPRV1, ASXL2, ATAD1, ATAD5, ATAT1, ATCAY, ATF1, ATF7IP, ATG4D, ATL3, ATP11B, ATP2A2, ATP2B3, ATP5IF1, ATP5MC1, ATP6V0A1, ATP6V0E1, ATP6V1G2, ATP6V1G3, ATRX, ATXN7L3, AZU1, B3GAT1, B3GNT3, B4GALT5, BABAM1, BAG4, BAZ1A, BAZ2A, BAZ2B, BBC3, BBIP1, BBOF1, BCAT2, BCL2A1, BEND5, BEST1, BGN, BICRAL, BIK, BLMH, BLVRB, BNIPL, BPY2, BPY2B, BPY2C, BRINP2, BRK1, BSCL2, BST2, BTBD2, BTG1, BTNL2, BYSL, BZW1, C10orf62, C11orf98, C12orf76, C16orf54, C1QTNF4, C1orf54, C1orf56, C3orf62, C6orf136, C6orf15, C8A, C8B, C9orf78, CA11, CA14, CA4, CAMLG, CAP1, CAPN12, CARF, CASC3, CASP10, CASP3, CASTOR2, CATIP, CAVIN1, CBX3, CCAR1, CCDC117, CCDC200, CCDC32, CCDC9, CCHCR1, CCL1, CCL13, CCL18, CCL24, CCL26, CCL3L3, CCL4, CCND3, CCNE2, CCNG2, CD164L2, CD27, CD276, CD2BP2, CD55, CD69, CD70, CDC123, CDC16, CDC25B, CDC37, CDC42EP2, CDC42SE1, CDC42SE2, CDK11A, CDK12, CDK16, CDK17, CDK19, CDK2AP1, CDK3, CDKL1, CDKL3, CDKN2D, CDSN, CDY1, CDY1B, CELF1, CELF4, CENPB, CENPK, CENPL, CENPU, CEP19, CEP68, CEP72, CERS2, CERS4, CFAP210, CFD, CFH, CFHR1, CFHR3, CFL2, CFLAR, CGAS, CHAMP1, CHCT1, CHEK2, CHID1, CHKA, CHMP2A, CHP1, CHRNA9, CIART, CIB1, CIB3, CLCC1, CLEC12A, CLEC12B, CLEC1A, CLEC1B, CLEC2A, CLEC2B, CLEC2D, CLEC4C, CLEC7A, CLEC9A, CLIC4, CLIP1, CLK1, CLPS, CLPSL1, CLPSL2, CLSTN1, CLTC, CNBP, CNIH4, CNNM2, CNTNAP3B, COA7, COG8, COL11A2, COL22A1, COL9A2, COLEC11, COLGALT1, COMMD3, COPRS, COPS4, COPS9, COQ10B, COQ6, CORO6, COX20, COX5A, COX6A1, CPLANE2, CPNE1, CRB3, CRCP, CREB3L3, CREB3L4, CREBBP, CREBL2, CRLF3, CRTC2, CRTC3, CRYZL1, CSAG1, CSAG3, CSE1L, CSKMT, CSNK1G1, CSNK1G2, CSRNP2, CST3, CST8, CST9, CST9L, CSTF3, CT45A1, CT45A3, CTDSP1, CTDSPL2, CTNNBIP1, CTSK, CTSS, CTXND2, CWH43, CXorf58, CYB561D2, CYP2E1, CYTIP, DAP3, DAPK3, DARS2, DBP, DCTPP1, DDA1, DDHD2, DDIT4, DDR1, DDX19A, DDX19B, DDX21, DDX28, DDX39A, DDX39B, DDX3X, DDX43, DDX56, DDX59, DEFA1, DEFA1B, DEFA3, DEFA4, DEFA6, DEFB1, DEFB103A, DEFB103B, DEFB104A, DEFB104B, DEFB105A, DEFB105B, DEFB106A, DEFB106B, DEFB107A, DEFB107B, DEFB109B, DEFB130A, DEFB130B, DEFB131A, DEFB4A, DEGS1, DEMA1, DENND10, DENND1C, DENND4B, DENND5A, DENND6A, DENND6B, DENR, DHRS7, DHTKD1, DHX16, DHX30, DHX40, DIS3L, DLGAP2, DMAC2L, DMXL1, DNA2, DNAAF10, DNAAF2, DNAI7, DNAJB7, DNAJC28, DNAJC8, DOCK11, DONSON, DPEP2NB, DPF2, DPP9, DPPA5, DPY19L4, DPY30, DRD2, DSN1, DTL, DUS2, DUX4, DYNC2I2, DYNLT2, EAPP, EBI3, EBPL, ECM1, EEF1A1, EEF2, EIF2A, EIF2AK1, EIF2B2, EIF2S3, EIF3J, EIF4G3, EIF4H, EIF5, ELANE, ELAVL2, ELF1, ELF2, ELOVL3, EMC4, EML2, ENDOG, ENSA, ENTPD5, EP300, ERCC1, ERMARD, ERMN, ERP29, ESS2, ESYT1, ETFBKMT, ETFRF1, EVI2A, EVI2B, EVPL, EVPLL, EXD1, EXOC7, EXOSC6, EXTL2, EYA3, F11R, FAM114A1, FAM135B, FAM161B, FAM177A1, FAM180B, FAM216A, FAM219B, FAM32A, FAM76A, FAM86B1, FAM86B2, FAM90A10, FAM90A26, FAM9C, FANCD2, FANCD2OS, FBF1, FBLIM1, FBXL18, FBXL20, FBXO28, FBXO45, FCAR, FCF1, FCGR2B, FCGR2C, FCGR3B, FCHO1, FCN3, FDPS, FDX2, FEM1A, FGF21, FKBP5, FKRP, FMNL1, FNBP4, FOS, FOSB, FOXJ1, FRAT1, FRAT2, FRG2, FRG2B, FRMD8, FSCN1, FTH1, FUT1, FUT2, FXYD4, GABARAPL1, GABBR1, GABPB1, GABPB2, GADD45B, GAL3ST4, GALR2, GANAB, GART, GATAD2B, GDF10, GDF2, GDF9, GDPGP1, GEMIN2, GFI1, GFRA3, GGA3, GGPS1, GGTLC2, GGTLC3, GHRHR, GINM1, GIT1, GIT2, GJA9, GK5, GMCL1, GMEB1, GMNN, GNG3, GNG7, GNGT2, GNL1, GOLGA6L10, GOLGA6L6, GOLGA6L9, GOLGA8A, GOLGA8Q, GOLM2, GOLPH3L, GON4L, GP9, GPC2, GPCPD1, GPN3, GPR160, GPR174, GPR19, GPR20, GPR3, GPR4, GPSM2, GPX1, GPX7, GRB2, GRIPAP1, GSC2, GSPT1, GTF2H2, GTF2H2C, GTF2H2C_2, GTF2H4, GTF2I, GTF2IRD2, GTF2IRD2B, GTPBP3, H1-3, H1-4, H1-6, H2AC6, H2AC7, H2AC8, H2AZ2, H2BC4, H2BC5, H2BC6, H2BC7, H2BC8, H2BC9, H3-3A, H3-5, H3C4, H3C6, H3C7, H4C3, H4C4, H4C5, H4C6, H4C7, HAUS6, HAUS7, HBA1, HBA2, HBEGF, HBM, HBQ1, HBZ, HCAR1, HCAR2, HCAR3, HCN3, HEATR4, HEATR5B, HECTD1, HES5, HEXIM1, HEXIM2, HFE, HIF1A, HIGD1C, HINT1, HIP1, HKDC1, HLA-B, HLA-DRA, HLA-E, HLA-F, HLA-G, HMGB1, HMGN2, HNRNPA2B1, HNRNPC, HNRNPCL2, HNRNPCL3, HNRNPCL4, HNRNPF, HNRNPH1, HNRNPH3, HNRNPM, HNRNPU, HNRNPUL2, HOGA1, HORMAD1, HPS5, HROB, HSCB, HSD17B14, HSD17B8, HSDL2, HSH2D, HSPA13, HTR1D, HYAL2, HYCC2, ICA1L, ICAM1, ICAM3, ICAM4, ICAM5, IFI30, IFNAR1, IFNGR1, IFNGR2, IFT81, IGLL5, IGSF22, IGSF9B, IL10RB, IL12RB1, IL27RA, IL9R, ILF3, ILRUN, INAFM1, INO80, INSL3, INSR, INSYN1, INTS2, INTS5, INTS8, IP6K2, IPO7, IQGAP1, IRAG2, ISY1, ISY1-RAB43, ITCH, ITGAL, ITGB1BP2, ITM2B, ITSN2, IZUMO1, IZUMO4, JAK3, JMJD1C, JPT1, JTB, KANSL1, KAT6A, KAT6B, KATNA1, KBTBD11, KBTBD4, KBTBD6, KBTBD7, KCND1, KCNJ11, KCNK9, KCTD20, KCTD7, KDM2A, KDM2B, KEAP1, KHDC3L, KIF11, KIF1B, KIF22, KIF3C, KIFBP, KIR2DL4, KIR2DS1, KIR2DS2, KIR2DS3, KIR2DS4, KIR2DS5, KIR3DL1, KIR3DL2, KIR3DS1, KISS1R, KLB, KLF2, KLF6, KLHDC1, KLHDC2, KLHL15, KLHL23, KLHL27, KLHL5, KLLN, KLRB1, KLRF1, KLRF2, KMT2E, KMT5A, KNL1, KNTC1, KPNA2, KRI1, KRT39, KRT40, KRTAP1-1, KRTAP1-3, KRTAP1-4, KRTAP1-5, KRTAP2-1, KRTAP2-2, KRTAP2-3, KRTAP2-4, KRTAP3-1, KRTAP3-2, KRTAP3-3, KRTAP4-11, KRTAP4-12, KRTAP4-7, KRTAP4-8, KRTAP4-9, L2HGDH, LAMTOR4, LARP4, LASP1, LASP1NB, LAT2, LATS1, LBHD1, LDHA, LDHC, LEAP2, LEFTY2, LEO1, LETMD1, LGALS4, LGALS7, LGALS7B, LGALS9C, LHFPL5, LIAS, LIMA1, LIME1, LIN54, LITAF, LMCD1, LOC100996750, LOC102725023, LOC112268354, LOC112268355, LOXL1, LPAR6, LPCAT4, LRFN2, LRP10, LRR1, LRRC37A, LRRC37A2, LRRC37B, LRRN4CL, LSM1, LYL1, LYRM7, LYSMD1, LZIC, LZTS1, MAGEA12, MAGEA2, MAGEA2B, MAGEA3, MAGT1, MAMSTR, MAP1S, MAP2K2, MAP3K6, MAP7D1, MAPT, MARCHF2, MARVELD2, MAS1L, MAST3, MATK, MAVS, MBD3L1, MBD3L2, MBD3L2B, MBD3L3, MBD3L4, MBD3L5, MBNL1, MCAT, MCCD1, MCL1, MCOLN1, MECP2, MED1, MED16, MED18, MED20, MED26, MEFV, MEMO1, MEPCE, METTL16, METTL4, METTL5, MGARP, MGAT2, MICA, MICB, MICU1, MIF4GD, MINDY1, MINDY2, MKNK2, MLH3, MLLT1, MLLT11, MMEL1, MMP14, MMP23B, MMS19, MOB3A, MOG, MORN3, MORN4, MPHOSPH9, MPI, MPV17L2, MRGPRX1, MROH5, MRPL34, MRPL38, MRPL4, MRPL45, MRPL51, MRPL52, MRPL54, MRPS17, MRPS18B, MRPS21, MRPS7, MSI1, MSL1, MTCH2, MTCL2, MTHFS, MTIF2, MTMR12, MTMR3, MTO1, MTRFR, MUC20, MUC6, MUCL3, MVB12A, MXD1, MYBL1, MYCBP, MYH7, MYL11, MYO9B, MYOM2, MYT1, MZF1, NACA, NACC1, NADK, NAIP, NAMPT, NANOG, NANOGNB, NBEAL1, NBPF26, NBR1, NCAPD2, NCF1, NCOA1, NCR3LG1, NDC80, NDRG3, NDUFAF1, NDUFB3, NDUFC1, NDUFS3, NDUFV2, NEK9, NEMF, NFAT5, NFE2L3, NFIL3, NFS1, NGDN, NGRN, NIF3L1, NINJ2, NIP7, NIPSNAP2, NLRC4, NMNAT1, NMNAT3, NMRK2, NMT1, NOL7, NONO, NOP10, NOP58, NOSIP, NOTCH2NLR, NPIPB13, NPRL2, NR1D1, NR2F6, NRBF2, NRROS, NSD3, NSUN5, NT5C, NT5C2, NTN5, NTRK3, NUDT10, NUDT4, NUDT5, NUMB, NUP160, NUP210L, NUP85, NUTM1, NVL, NYAP1, OCEL1, OCLN, OGDH, OGN, OIP5, OLR1, OMD, OMG, OOEP, OPA3, OPN1LW, OPN1MW, OPN1MW2, OPN1MW3, OR11H1, OR11H2, OR1F1, OR2C1, OR2G6, OR2H1, OR2H2, OR2T10, OR2T11, OR2T2, OR2T29, OR2T3, OR2T34, OR2T35, OR2T5, OR2Z1, OR4C11, OR4C15, OR4C16, OR4C6, OR4F5, OR4K2, OR4K3, OR4M1, OR4M2, OR4N2, OR4N4, OR4P4, OR4Q3, OR4S2, OR5AU1, OR6K2, OR6K3, OR6K6, OR6N1, OR6N2, ORAI1, ORC1, ORC2, OTOG, OTOS, OTUD5, OXA1L, P2RX4, P2RX7, P4HTM, PAFAH1B1, PAK2, PANK2, PANK4, PAPLN, PBDC1, PBLD, PCBP1, PCLAF, PCNX1, PDE12, PDE4A, PDE4C, PDF, PDS5A, PELI1, PEX11G, PEX13, PFDN1, PHACTR4, PHAX, PHC3, PHF20, PHOSPHO1, PHOSPHO2, PHOSPHO2-KLHL23, PHTF1, PI4K2A, PIAS4, PICALM, PIF1, PIGX, PIK3CD, PIK3R2, PILRA, PILRB, PIM2, PITX3, PKLR, PKN3, PLAAT2, PLAAT3, PLAC8, PLAU, PLCD3, PLCH2, PLEKHM1, PLEKHM2, PLEKHO2, PLIN2, PLIN3, PLPP5, PLPPR3, PLVAP, PNMA6E, PNN, PNO1, POLA2, POLE2, POLG, POLR2D, POM121, POM121C, POTEB, POTEB2, POTEB3, POTED, POTEG, POTEH, POTEM, POU5F1, POU5F1B, POU6F1, PPIA, PPIL3, PPIL4, PPM1N, PPP1R10, PPP1R35, PPP1R8, PPP2CA, PPP2R3C, PPP4R3B, PPP6C, PPT1, PPTC7, PPWD1, PQBP1, PRAM1, PRAME, PRAMEF13, PRAMEF25, PRAMEF26, PRAMEF27, PRAMEF9, PRDX3, PRIMA1, PRIMPOL, PRKAR2A, PRKCI, PRPF3, PRPF38A, PRPH2, PRR12, PRR23D1, PRR23D2, PRR3, PRRG2, PRSS3, PRTN3, PRUNE1, PRXL2B, PSEN1, PSMA3, PSMC3, PSORS1C1, PSORS1C2, PTAFR, PTBP1, PTBP3, PTEN, PTGES3, PTGR2, PTGS2, PTP4A2, PTP4A3, PTPMT1, PTPN12, PTPN22, PTPN5, PTPRC, PTRH2, PURB, PUS10, PVRIG, PXT1, QPRT, R3HDM4, RAB11B, RAB13, RAB1A, RAB21, RAB3A, RAB3D, RAB42, RAB43, RAB5IF, RAB8A, RABEPK, RAD17, RAD9B, RAI2, RAP1B, RAPGEF6, RAPGEFL1, RAPSN, RASA2, RASIP1, RASSF1, RAVER1, RAX2, RB1, RBBP8, RBM10, RBM12, RBM3, RBM34, RBM39, RBM47, RBP3, RBP7, RBX1, RCC1, RCC1L, RCN3, REG3A, REL, REM2, RESF1, RFC1, RFC2, RFX1, RGS2, RHBDD2, RHBDL2, RHD, RHOA, RHOD, RILPL2, RIMBP3, RING1, RIOX1, RIPOR2, RLF, RLN3, RNASEH1, RNF135, RNF157, RNF168, RNPC3, ROMO1, RPA2, RPEL1, RPGRIP1, RPIA, RPL10A, RPL18, RPL23, RPL36AL, RPL5, RPL9, RPN1, RPP21, RPP25, RPRD2, RPS27, RPS27A, RPS6KA1, RPS7, RRAGA, RRAGD, RSBN1, RSL1D1, RSRC2, RTF1, RTN2, RTN3, RUFY2, RUSC1, RXRB, S1PR2, S1PR5, SAA1, SACK1E, SAE1, SANBR, SAR1B, SAT1, SAXO5, SBDS, SBNO1, SCAI, SCAMP4, SCML1, SCNM1, SCRN3, SDE2, SEC24A, SEC61A2, SEMA4B, SEMA6C, SEPHS2, SEPTIN1, SERF1A, SERF1B, SERP1, SERPINC1, SERTAD2, SERTAD3, SESN2, SET, SETD2, SETDB1, SF3B1, SFPQ, SFTA2, SFXN4, SGPP1, SHISAL2A, SHMT1, SHOC1, SHROOM1, SIRT1, SIRT5, SIRT6, SKA2, SKIDA1, SLA2, SLC11A1, SLC11A2, SLC12A6, SLC16A5, SLC1A5, SLC25A1, SLC25A19, SLC25A20, SLC25A23, SLC25A33, SLC25A34, SLC25A45, SLC25A48, SLC26A8, SLC2A14, SLC2A3, SLC2A4RG, SLC30A6, SLC30A7, SLC35A2, SLC35A3, SLC39A1, SLC39A7, SLC44A2, SLC4A9, SLC6A4, SLC7A7, SLC9A8, SMAP2, SMCHD1, SMCO1, SMCR8, SMIM14, SMN1, SMN2, SMPDL3B, SNN, SNRNP27, SNRNP35, SNRPD1, SNRPE, SNX19, SNX6, SON, SOS2, SOWAHA, SOX4, SP1, SP140L, SPACA4, SPACDR, SPAG11A, SPAG11B, SPAG4, SPAG9, SPAST, SPATA19, SPATA31A6, SPDYE10, SPDYE13, SPDYE14, SPDYE15, SPDYE3, SPDYE5, SPDYE8, SPEF1, SPG11, SPHK2, SPMIP10, SPN, SPOCK2, SPOUT1, SPPL2A, SPPL2C, SPRYD7, SPTAN1, SPTSSA, SRGN, SRP54, SRP68, SRPK1, SRPK2, SRRM1, SSB, SSH2, ST13, ST20-MTHFS, ST3GAL2, STAG3, STAR, STAT3, STAT5A, STAT5B, STH, STK17B, STK38, STRN, STRN4, STX10, STX12, SULT2B1, SUMO2, SUPV3L1, SUSD1, SUZ12, SYCE1, SYF2, SYNDIG1, SYT11, SYT12, TAF12, TAOK1, TAPBPL, TARS2, TASOR, TBC1D10B, TBC1D13, TBC1D21, TBC1D3, TBC1D3B, TBC1D3C, TBC1D3E, TBCC, TCF19, TCHP, TCIRG1, TCP11L1, TCTA, TCTN1, TEAD3, TECPR2, TEFM, TEN1, TERF2, TET1, TET2, TET3, TFCP2, TFDP2, TFE3, TGIF2, TGIF2-RAB5IF, THAP9, THEMIS2, THRA, TICAM1, TIGD3, TIGD4, TIGD7, TIMM17B, TIPE2, TIPIN, TLE2, TLE5, TLE6, TLR6, TLR8, TM4SF19, TMCO2, TMED10, TMED4, TMED6, TMEM106A, TMEM115, TMEM120B, TMEM156, TMEM160, TMEM18, TMEM191B, TMEM201, TMEM205, TMEM212, TMEM221, TMEM248, TMEM41B, TMEM50B, TMEM52B, TMEM69, TMEM82, TMEM86A, TMIGD1, TMOD4, TMPRSS12, TMSB4X, TMT1A, TMUB2, TNFAIP8L2-SCNM1, TNFRSF10C, TNFRSF10D, TNFRSF14, TNFSF9, TNRC6B, TNS1, TOMM20, TOP3A, TOR1AIP1, TP53I13, TP53INP1, TPM3, TPM4, TPPP, TPST1, TRABD2B, TRAP1, TRAPPC14, TRAPPC6B, TREX2, TRH, TRIAP1, TRIM28, TRIM39, TRIM39-RPP21, TRIM47, TRIM49D1, TRIM49D2, TRIM64, TRIM65, TRIM73, TRIM74, TRMT1, TRNAU1AP, TRPM7, TSBP1, TSC22D4, TSNARE1, TSPAN16, TSPO, TSPY8, TSSK2, TSTD1, TTC12, TTC27, TTC34, TTC9C, TTLL12, TTLL13, TUBB4A, TUBB8B, TULP1, TUSC2, TUT4, TXNDC11, TYK2, TYRO3, UBA1, UBAP2, UBD, UBE2K, UBE2L5, UBE2M, UBE2N, UBE2R2, UBE2W, UBE2Z, UBE4B, UBR2, UBR5, UBTD1, UBTF, UBXN1, UBXN7, UGCG, UGDH, UGT2B11, UGT2B28, UMAD1, UNC13A, UPF3A, UQCC3, UQCRHL, UQCRQ, USE1, USF1, USH1C, USHBP1, USP11, USP17L10, USP17L11, USP17L12, USP17L13, USP17L15, USP17L17, USP17L18, USP17L19, USP17L2, USP17L20, USP17L21, USP17L22, USP17L24, USP17L25, USP17L26, USP17L27, USP17L28, USP17L29, USP17L3, USP17L30, USP17L5, USP18, USP20, USP3, USP32, USP34, USP4, USP49, USP9X, UTP6, VAMP1, VAMP7, VARS2, VASP, VCL, VCPIP1, VCPKMT, VHL, VIL1, VMP1, VPS26A, VPS29, VPS33A, VPS4A, VPS52, VPS54, WBP2, WBP4, WDR11, WDR12, WDR13, WDR53, WDR6, WDR89, WDTC1, WNK1, XAGE1A, XAGE1B, XAGE2, XBP1, XKR5, XKR8, XPNPEP3, XPO1, YIPF4, YJU2, YPEL1, YTHDF2, YY1AP1, ZACN, ZBED6, ZBTB37, ZBTB45, ZBTB46, ZBTB7A, ZC2HC1C, ZC3H11A, ZC3H4, ZC3H7A, ZCCHC8, ZCWPW1, ZDHHC12, ZER1, ZFP37, ZFP57, ZFP69B, ZFP92, ZFR, ZFR2, ZG16, ZGLP1, ZMIZ2, ZMPSTE24, ZMYM1, ZMYM4, ZMYND10, ZMYND8, ZNF121, ZNF136, ZNF143, ZNF148, ZNF157, ZNF174, ZNF20, ZNF200, ZNF213, ZNF217, ZNF226, ZNF234, ZNF263, ZNF280A, ZNF280B, ZNF281, ZNF346, ZNF358, ZNF410, ZNF414, ZNF433, ZNF44, ZNF442, ZNF48, ZNF490, ZNF541, ZNF556, ZNF557, ZNF558, ZNF561, ZNF562, ZNF563, ZNF564, ZNF57, ZNF625, ZNF688, ZNF689, ZNF705B, ZNF709, ZNF713, ZNF747, ZNF75A, ZNF763, ZNF764, ZNF768, ZNF77, ZNF771, ZNF774, ZNF785, ZNF791, ZNF844, ZNF878, ZNF883, ZSCAN32

Column: mmc6.xlsx-BrM134-gene
Genes (383): AAAS, ABHD11, ABHD3, ACOT1, ACOT2, ACP5, ADI1, AGAP4, AIF1, AIMP2, AK6, AKAP17A, ALKBH4, ALLC, AMELY, AMHR2, AMY2A, ANKRD24, ANTXRL, ANXA8L1, AP1M2, ARHGEF16, ARL17A, ARL17B, ASMT, ASMTL, ATF6B, ATG4D, BAG6, BFAR, BPY2, BPY2B, BPY2C, BRD2, BRD8, BST2, BTNL2, C10orf62, C2, C4A, C4B, C4B_2, CAMLG, CCAR1, CCDC125, CCL18, CCL3, CCL3L1, CCL3L3, CCL4, CCL4L1, CCL4L2, CCNB1, CCT8L2, CCZ1, CD99, CDK7, CDKN2D, CDR2L, CDY1, CDY1B, CDY2A, CDY2B, CENPH, CFB, CGAS, CHP1, CLDN3, CLEC18B, CLEC18C, CLPTM1L, CNTNAP3B, COLEC11, COPRS, CREB3L3, CRHR1, CRLF2, CRX, CRYZL1, CSF2RA, CYP21A2, CYP2E1, DAZ1, DAZ2, DAZ3, DAZ4, DCDC2C, DDX3Y, DDX43, DEFB103A, DEFB103B, DEFB104A, DEFB104B, DEFB105A, DEFB105B, DEFB106A, DEFB106B, DEFB107A, DEFB107B, DEFB109B, DEFB130A, DEFB130B, DEFB4A, DEFB4B, DHRSX, DNAJC28, DONSON, DPPA5, DPY19L4, DUX4, DXO, EBI3, EHMT2, EIF1AY, EPHB4, ESPL1, EXD1, FAM86B1, FAM86B2, FAM90A10, FBXL20, FKBPL, FOXD4L6, FRG2, GART, GGTLC2, GNL1, GOLGA6L6, GOLGA8K, GOLGA8O, GPR160, GPRIN2, GTF2H2C, GTF2H2C_2, GTPBP6, GYG2, HEATR4, HES5, HID1, HLA-DMA, HLA-DMB, HLA-DOA, HLA-DOB, HLA-DPA1, HLA-DPB1, HLA-DQB2, HLA-DRA, HLA-E, HLA-F, HLA-G, HOGA1, HSFY1, HSFY2, IFNGR2, IGDCC4, IGLL5, IL3RA, IL9R, KDM5D, KEAP1, KGD4, KHDC3L, KIF14, KIF20A, KLRB1, KRI1, KRTAP16-1, KRTAP17-1, KRTAP29-1, KRTAP9-4, KRTAP9-6, KRTAP9-8, LILRA1, LILRA2, LINC02210-CRHR1, LOC102724197, LOC110384692, LRRC37A, LRRC37A2, LRWD1, LST1, LTA, LTB, MAP2K2, MAPT, MARVELD2, MEPCE, MMEL1, MOG, MORN4, MRPL58, MVB12A, MYG1, NBPF1, NCR3, NELFE, NEU1, NLGN4Y, NME5, NOP58, NOTCH2NLR, NPIPB15, NT5C2, NUDT4, NUSAP1, NYAP1, OCLN, OCM, OIP5, OOEP, OR11H1, OR11H12, OR11H2, OR2G6, OR2T10, OR2T11, OR2T2, OR2T29, OR2T3, OR2T34, OR2T35, OR2T5, OR4F16, OR4F29, OR4F3, OR4K2, OR4K3, OR4M1, OR4M2, OR4N2, OR4N4, OR4Q3, ORAI2, P2RY8, PANK4, PCDH11Y, PDPR, PDS5A, PFDN5, PI4K2A, PLA2G10, PLCH2, PLCXD1, PMS2, POLR2J, POLR2J2, POLR2J3, POTEB, POTEB2, POTEB3, POTEG, POTEH, POTEM, PPIL4, PPP1R35, PPP2R3B, PRAME, PRKCI, PRKRIP1, PRR23D1, PRR23D2, PRR3, PRRC2A, PRRT1, PRXL2B, PRY, PRY2, PSMB8, PSMB9, PSMD7, PTPN12, RAD17, RASA4, RASA4B, RBMY1A1, RBMY1B, RBMY1D, RBMY1E, RBMY1F, RBMY1J, RIOX1, RNASEH1, RNPC3, RPIA, RPP21, RPS4Y1, RPS4Y2, RPS7, S1PR5, SCAND3, SEC24A, SHOX, SIRT6, SKIC2, SLC25A6, SLC30A5, SLC44A2, SLC44A4, SLC61A1, SNRPD1, SON, SP1, SP7, SPACA5, SPACA5B, SPACDR, SPAG11A, SPAG11B, SPATA31A5, SPATA31A6, SPATA31A7, SPDYE2, SPDYE2B, SPDYE6, SPPL2C, SPRY3, SRY, STH, SULT2A1, SYCE1, SYF2, TAF9, TAP1, TAP2, TBC1D3, TBC1D3B, TBC1D3C, TBC1D3E, TBL1Y, TGIF2LY, TMEM221, TMEM50B, TMSB4Y, TNF, TNFRSF14, TNXB, TPTE, TRIM27, TRIM39, TRIM39-RPP21, TSBP1, TSC22D4, TSPY1, TSPY10, TSPY2, TSPY3, TSPY4, TSPY8, TUBB8B, UBE2N, UBTD1, UPK3BL1, UPK3BL2, USP17L1, USP17L2, USP17L3, USP17L4, USP17L8, USP9Y, UTP6, UTY, VAMP7, VCPKMT, VCY, VCY1B, WASHC2C, WHR1, XG, YJU2, ZAN, ZBED1, ZBTB12, ZBTB7A, ZFP57, ZFY, ZNF182, ZNF280A, ZNF280B, ZNF627, ZNF630, ZNF705B, ZNF705G, ZNG1F

Column: mmc4.xlsx-BrM_Val1-Hugo_Symbol
Caption: across the immunogenomics cohort (n = 30), related to Figures 1, 2, and S1, **Table S3. Annotated variants across the validation cohort (n = 18), related to Figures 1, 5, and S6**  Table S3. Annotated variants across the validation cohort (n = 18), related to Figures 1, 5, and S6
Genes (516): A1BG, AARS2, ABCA8, ABCB4, ABCC5, ABHD12, ABHD3, ACACA, ADAM22, ADAMTS16, ADAMTS2, ADGRG6, ADH5, ADSS1, AFAP1L1, AGAP2, AGO1, ALDH16A1, ALDH3A1, ALG12, ALKAL1, ALX3, AMFR, AMPD3, ANGPTL6, ANGPTL8, ANKRD36C, ARHGAP22, ARHGAP25, ARHGEF18, ARID1A, ASB10, ASIC4, ASPSCR1, ATAT1, ATF6, ATG4A, ATP2B2, ATP2B4, ATP6V1G2, ATP8B3, AVPR2, AXIN1, BBS1, BCAS2, BCL11B, BLTP2, BMPER, BRCA2, BRINP2, BRSK2, BRWD3, BTD, BUB1, BZW2, C14orf132, C18orf63, C2orf81, C3, C3orf22, C4orf46, C6orf136, C7orf25, C8orf76, CA1, CA9, CACNA1A, CACNA1G, CAMSAP2, CARD11, CATSPERD, CCDC178, CCDC73, CD2AP, CD70, CD96, CDK15, CELSR1, CEP112, CGGBP1, CHCHD1, CHCHD2, CHPT1, CIITA, CILK1, CLCN1, CLPTM1, CNOT4, COG5, COL11A1, COL14A1, COL20A1, COL28A1, COL6A2, COLQ, COPB2, COQ8B, CPS1, CPSF4, CR1L, CREM, CROCC, CROT, CSMD3, CTBP1, CTNNA2, CXorf58, CYBB, CYP4F3, DAB2IP, DAZAP1, DCAF13, DDX42, DDX55, DEPDC4, DIP2A, DKK2, DMAP1, DMXL1, DNAH14, DNAH8, DNMT1, DOCK5, DPP10, DRC11, DRC5, DST, DUSP6, DYSF, EBF3, EIF4A3, EIF4G1, ELAPOR2, EML3, ENGASE, ENTPD7, EPCAM, EPHA3, EPHA4, EPPK1, EPX, ERBB4, EVI2A, EXOC1, FAM13C, FAM171A1, FAM171A2, FAM209B, FAM3D, FANCA, FBF1, FBXL2, FBXO4, FCRL5, FER1L6, FGD5, FGFRL1, FHIP2B, FIZ1, FNDC9, FOXP2, FRAS1, FREM1, FRMD1, FSAF1, FUT8, G2E3, GAL3ST3, GALC, GARIN1A, GATAD2A, GEMIN2, GFPT2, GIT2, GJA1, GLIS3, GLT1D1, GOLGA6L7, GPAT2, GPR107, GRID2IP, GRIFIN, GRIN1, GRK5, GTSE1, H2BC12, HCK, HEATR5B, HECTD4, HELZ2, HERC3, HERC6, HIF3A, HMGA2, HOGA1, HSPH1, HTR7, HTRA3, HTRA4, ICOS, IFNL3, IGSF1, IKBKE, IL12RB1, IL7, ILF3, IQSEC3, ITGAD, ITGAV, ITGB8, JAK2, JARID2, JMJD1C, JMJD7-PLA2G4B, JPT1, KDM3B, KHDRBS1, KIAA0319L, KIF21B, KLHL1, KLHL31, KRABD5, KRTAP2-2, KRTAP22-1, L3MBTL2, LAMA2, LAMB4, LAMTOR2, LEUTX, LGI4, LHX9, LILRA1, LMAN2, LPAR4, LRP1B, LRRFIP2, LRRN2, LSAMP, MADD, MAGI1, MALL, MAP3K5, MAP3K7, MAP4, MAPK1, MAST4, MB, MBD4, MED12L, MEP1A, MGAT4A, MIA3, MICAL3, MOCS1, MORF4L1, MPPED1, MRPL50, MRS2, MT-ND1, MT-ND3, MTARC2, MTFMT, MTNR1B, MTUS1, MUC5AC, MYH3, MYH7B, MYL2, MYO1E, MYO5B, MYT1, MYT1L, NANOGP8, NARS2, NBPF26, NCAPG2, NCAPH2, NCF4, NCOA7, NCOR2, NDST4, NDUFA9, NEB, NFU1, NIPA1, NLRC5, NLRP9, NOL10, NOTCH2, NPHS2, NRCAM, NRDC, NSRP1, NSUN7, NT5C1A, NUCLEOLIN, NUDT1, NUP188, NUP93, OGDH, OR2T6, OR52N2, OR5AR1, OR5D16, OR8G3, P2RX6, P3H2, PACRG, PALD1, PALM3, PARD3B, PARP4, PARP8, PAX3, PBX4, PCDH15, PCNX1, PEX1, PEX5L, PGC, PGLYRP2, PIK3C2G, PIK3R2, PITPNM2, PKHD1, PKNOX2, PLA1A, PLA2G4D, PLEKHA2, PLVAP, PLXNB3, PLXND1, PML, PMS2, PNKP, PNPLA7, POLA2, POTEM, PPAT, PPFIBP2, PPM1A, PPP4R1, PREX1, PRKACA, PRKCA, PRKCB, PRKCSH, PRPF38B, PRSS22, PRSS35, PRSS36, PRSS38, PSG11, PSMC4, PSMD10, PTPN12, PTPN5, PTPRK, PYDC2, QTGAL, RASAL3, RAVER2, RBBP7, RBCK1, RBPJL, REDIC1, RERG, RIMS1, RIPOR3, RMC1, RNASEL, RNF10, RNF220, RNF5, ROS1, RPS7, RPSA, RRM2, RUNX2, RYR3, S100A5, SAA1, SALL3, SCAMP3, SCN3A, SCYL3, SEC23B, SEC31B, SEMA3E, SENP7, SEPHS2, SEPTIN4, SEPTIN5, SF3B4, SGCG, SGK1, SGPL1, SH2D3C, SH3RF2, SHFL, SI, SIPA1L1, SKAP2, SLC16A5, SLC16A8, SLC1A6, SLC22A11, SLC22A3, SLC25A28, SLC25A30, SLC35G1, SLC52A3, SLCO1B3, SMARCA4, SMARCE1, SNAPC2, SNRPA1, SNX9, SPAG17, SPANXC, SPATA17, SPATA18, SPATA31C2, SPATA31H1, SPEG, SPICE1, SPO11, SPTBN1, SPTLC3, SRGAP1, SSC5D, STAC3, STAG1, STAG2, STAG3, STARD7, STK11, STRIP2, STUB1, SUCO, SUPT20H, SYNE1, SYNE3, SYT4, TAB1, TACC2, TAF4B, TANC2, TARS1, TCEANC, TCN1, TCTN2, TERT, TFR2, TGIF1, TGOLN2, THY1, TIMM17A, TJAP1, TJP1, TLE1, TM9SF3, TM9SF4, TMCC2, TMCO5A, TMEM128, TNIK, TOGARAM1, TOPAZ1, TP53, TPD52L2, TPRG1, TPTE, TRAF3IP3, TRAFD1, TRAK2, TRERF1, TRIL, TRIM56, TSNAX, TTC14, TTC9B, TTN, UBE2Q2, UBE3B, UGGT2, UGT1A6, UNC13D, UNKL, URM1, USH2A, USP15, USP34, USP40, VCL, VEPH1, VNN1, VWA5B1, VWA7, WDR49, XRRA1, ZAP70, ZBTB39, ZCWPW2, ZFAND4, ZIK1, ZIM2, ZKSCAN7, ZNF239, ZNF25, ZNF385A, ZNF429, ZNF442, ZNF586, ZNF735, ZNF91

Column: mmc4.xlsx-BrM_Val2-Hugo_Symbol
Genes (167): ABCC5, ABCC8, ACTN4, ADAM12, ADAMTS14, ADAP1, ADSS2, AK2, ANKEF1, ANKRD31, ANO5, APCDD1L, ARHGEF28, ARL14EPL, ASH1L, BAHCC1, BAIAP2L2, BCAR1, BCL9, BCO1, BMAL2, BMPR1A, BTN1A1, C3orf62, C6orf118, CAMK2A, CCDC14, CCDC62, CCDC68, CCNG2, CD164, CDCA4, CDK12, CDKN1A, CFAP47, CHD8, CKB, CLASP1, COL18A1, COL6A1, COL6A3, COL9A1, CPNE2, CRISP2, CSMD1, DCTN1, DDR2, DLG2, DPM1, EAF2, EGLN3, ERMARD, EVX1, EXTL3, FAM149B1, FAM25G, FAM50B, FBXW5, FH, FLG2, FMNL1, FOXG1, GRHL3, GSDMD, GSTCD, GSX1, H3C3, HEATR5A, HERC2, HMCN2, HMX1, HSD11B1L, IKZF1, IKZF3, IQGAP2, ITPR1, JAK3, KLHL2, LMTK1, MAP3K8, MAP9, MBTPS1, MCTP2, MED12, METTL4, MPRIP, MRC1, MRGPRE, MRPL37, MTCL1, MUC5B, MYO7A, NBPF19, NFATC3, NIM1K, NIT2, NME1, NPTX1, NRGN, NRP2, OBSCN, OR10A5, OR11H7, OR2T4, PATJ, PCDHB9, PCDHGA1, PCDHGB5, PEBP1, PIH1D1, PLK5, PPA1, PSAT1, PSG3, PTEN, RAB3GAP2, RASGRP1, RCL1, RERE, RGPD1, RHPN1, RNASEL, ROCK1, RORC, RPL11, RYR1, SCYL2, SDE2, SECISBP2L, SETX, SGSH, SLC35F2, SLC40A1, SLCO3A1, SPAG5, SPARCL1, SPC24, SPMIP2, SYMPK, SYNE1, TAF1, TARBP2, TEKT1, TET2, TNS3, TP53, TRAF3IP3, TRAPPC8, TRIM9, TRPC6, TRPV4, TSPEAR, TTLL10, UBE3D, UGT2B11, UNC80, VWA3A, WDR25, WDR87, XPNPEP2, YLPM1, ZDHHC11B, ZNF146, ZNF300, ZNF518B, ZNF804B, ZWINT

Column: mmc4.xlsx-BrM_Val3-Hugo_Symbol
Genes (507): AARS1, ABCA4, ABCA7, ABCC4, ABCC6, ABHD5, ABITRAM, ACHE, ACLY, ACTN2, ACTN3, ADAM10, ADAM23, ADAM30, ADCY10, ADCY8, ADGRF3, ADSS2, AEBP2, AKNAD1, AKR1C1, AKT1S1, ALDH2, ALDH7A1, ALG13, AMPH, ANK1, ANKRD13A, ANKS3, ANO2, ANTXRL, ANXA10, AP5Z1, APEX1, APP, ARHGEF10L, ARHGEF2, ATP10A, ATR, ATRX, AVL9, BAIAP2, BASP1, BBS2, BCAN, BIRC5, BIRC6, BLNK, BNC2, BPIFB6, BPTF, BRAF, BRD8, BRPF1, BSPRY, BTN3A2, C11orf65, C6, C6orf89, CA6, CABLES2, CACNA1F, CAMK2B, CAMSAP3, CARMIL3, CASZ1, CBX2, CCDC110, CCDC171, CCDC185, CCDC186, CCND2, CCSER1, CCSER2, CCT3, CD1E, CD9, CDC27, CDK13, CEBPZ, CENPC, CENPF, CEP192, CFAP298, CFAP47, CHFR, CHL1, CHN1, CIAO2A, CILK1, CLASRP, CLCN1, CLCN2, CLPB, CLYBL, CNOT3, COCH, COL12A1, COL21A1, COL22A1, COL28A1, COL4A3, COL5A1, COL5A3, COL7A1, CORO7, CPNE8, CPVL, CR2, CRB1, CROCC2, CSK, CSMD2, CWF19L2, CYFIP2, CYP39A1, DACH2, DBR1, DCAF12L2, DCC, DCDC2C, DCLK1, DCT, DDX51, DENND2C, DGKB, DGKI, DGKZ, DHPS, DHX30, DIXDC1, DMBT1, DMD, DNAH10, DNAH7, DNAJC1, DSG1, DSG4, DSTYK, DUOX2, DUSP22, DZIP3, ECT2L, EEF1E1, EFCAB8, EHMT2, ELOA2, ELOF1, EMC2, EML1, ENG, ENO1, EP300, EPAS1, ERCC3, ERCC6L2, EYA1, FAM120B, FAM193A, FBN3, FCGBP, FCGR3A, FER1L5, FKBP10, FNBP1, FNIP1, FOCAD, FOXP4, FRAS1, FSIP2, FUNDC2, FZR1, G3BP1, G3BP2, GAA, GALNT7, GCN1, GDPD4, GGA3, GJC3, GMDS, GPHRB, GPR101, GPR158, GPRASP1, GPSM2, GPX1, GRIA4, GRIN2C, GRM7, GTF2IRD2B, GUCY2C, GYS2, HADHB, HAS1, HCFC1, HDX, HELZ2, HGF, HS1BP3, HSPG2, HTATIP2, HTR3D, IGSF9B, IKBKE, IL13RA1, IL18RAP, IL1RAPL1, IL20RB, IL27, ILDR2, IMPDH2, INPP5D, INPP5F, INTS2, IQCJ-SCHIP1, IQGAP2, ITGA8, ITGAE, ITGAM, ITPR1, ITPR2, JAG1, KCNK7, KCNQ4, KCNT2, KDM4B, KDM6A, KDR, KHDC3L, KIF14, KIF16B, KIF21B, KIF22, KIF2B, KIR2DL1, KLC1, KLF9, KLHL1, KLHL4, KLHL8, KMT2C, KMT2E, KRTAP24-1, LACTBL1, LAMA2, LARP4B, LCT, LINGO4, LIPG, LIPI, LPAR2, LRGUK, LRRC37A3, LRRC9, LSS, LY6G6C, MAEL, MAGEL2, MAGT1, MAP1LC3B, MAP2K2, MAP4K4, MAP6, MAP7D3, MAPK13, MAPK8IP3, MARCO, MCF2L, MDN1, METTL15, METTL23, MGAM, MMEL1, MPP1, MRPL20, MRPS27, MT-CO1, MT-ND1, MT-ND5, MTCL1, MTDH, MTMR3, MUC1, MUC17, MUC19, MXRA7, MYCBP2, MYH1, MYH10, MYH4, MYO1F, MYO9B, MYRF, NAA35, NAAA, NBPF10, NBPF12, NBPF14, NCAN, NCAPH, NCF2, NCKAP5, NEK5, NEK8, NEURL1B, NFATC1, NFIB, NLRP1, NMT1, NOB1, NOS2, NOTCH1, NPAS3, NPR2, NR2F2, NRAP, NRG3, NT5DC1, NUDT11, NUP205, OGG1, OR2L2, OR2T10, OR2T2, OR2T34, OR4A16, PABIR1, PABIR3, PACS1, PAPPA2, PCDHB12, PCLO, PDE4DIP, PDE5A, PDGFRA, PDK2, PEMT, PEX13, PFAS, PFDN1, PFKFB1, PFKFB3, PGM2L1, PHKG2, PIGG, PIK3R3, PIP5K1C, PKD1L1, PLA2R1, PLCD4, PLEKHH2, PLEKHO1, PLIN3, PLXNA3, PNMA8A, POLB, POLR3E, PPFIBP2, PPM1J, PPOX, PPP1R3C, PRMT8, PROKR1, PRRT3, PRSS1, PSD3, PSMA7, PTPN14, PTPN2, PTPRB, PTPRO, PTPRQ, PWWP3B, RAB18, RAPGEF4, RB1, RBFOX1, RBM18, RDH8, RELCH, REPS2, REXO1, RGL4, RNASE11, RNF128, RP1, RPA1, RPL36A, RTCA, RTP3, RUFY1, RYR2, SASH1, SCLY, SCNN1G, SEC63, SEL1L2, SELENBP1, SELENOF, SETDB1, SH3GL2, SH3RF3, SH3YL1, SHB, SHBG, SHPRH, SHROOM3, SIPA1L2, SLAIN1, SLAMF9, SLC14A1, SLC17A7, SLC24A2, SLC29A1, SLC35D4, SLC35G4, SLC41A3, SLC44A5, SLC6A12, SLC6A8, SNED1, SORL1, SOX5, SPA17, SPATA20, SPATA46, SPDYC, SPEG, SPHK1, SPMIP5, SPNS2, SRCAP, SRRT, SRSF6, SRSF9, SSR4, STAG1, STKLD1, STOX1, STX4, STXBP5, SUCLG2, SYNE1, SYNE2, TAF7L, TAS2R14, TBC1D28, TBC1D9B, TBX2, TDO2, TET1, TEX13C, TEX13D, TFF2, THAP9, THY1, TIMM29, TMEM179, TMEM255A, TMEM260, TMEM63B, TMEM87B, TMPRSS13, TMTC1, TNN, TNNT3, TNRC18, TOX2, TP53, TTC22, TTLL8, TXNRD2, UACA, UBE2B, USP6, VPS13C, WDFY3, WDR43, WDR46, WDR59, WDR88, WDR91, XKRX, YEATS2, ZAN, ZBTB17, ZBTB18, ZBTB7C, ZDHHC5, ZFP28, ZFP30, ZFP57, ZFR, ZMAT3, ZNF106, ZNF114, ZNF221, ZNF257, ZNF334, ZNF33A, ZNF410, ZNF432, ZNF585A, ZNF609, ZNF768, ZP3
